Source: Rummagene, which extracts columns of genes from supplementary tables. Genes are given as human symbols even where the study used another organism, and not in the table's order.

Genes (13): MMACHC MTHFR ABCD4 CUBN TCN1 FOLR3 MMAA TCN2 CD320 MMUT FUT2 CLYBL FUT6
Column: DataSheet_1.docx-1-Nearest_gene
Caption: were of European ancestry. The detailed information of the outcome GWASs is listed in **Supplementary Table S1**  Click here for additional data file

Paper: PMC10038229
